Paper: PMC13689586
Source: Rummagene, which extracts columns of genes from supplementary tables. Genes are given as human symbols even where the study used another organism, and not in the table's order.

Column: jds-21-04-2541-s001.docx-3-Target_gene_symbol
Genes (9): KRT18, KRT8, SNAI2, TWIST1, HPRT1, ZEB2, ZEB1, TWIST2, SNAI1
